Source: Rummagene, which extracts columns of genes from supplementary tables. Genes are given as human symbols even where the study used another organism, and not in the table's order.

Genes (1322): AADAC AASS ABCA1 ABCA12 ABCB1 ABCB10 ABCC1 ACE2 ACHE ACIN1 ACKR5 ACTA2 ACTC1 ACTN4 ACVR1C ACVR2A ACVRL1 ADA ADAM10 ADAM15 ADAM17 ADAM28 ADAMDEC1 ADAMTS1 ADAMTS4 ADCY6 ADCYAP1 ADCYAP1R1 ADD1 ADD2 ADH5 ADIPOQ ADM ADM2 ADORA1 ADORA2A ADORA2B ADRA1A ADRA1D ADRA2A ADRA2B ADRA2C ADRB2 ADRB3 AFDN AFMID AGGF1 AGT AGTR1 AGTR2 AGTRAP AHR AHSG AIMP1 AKR1C1 AKR1C3 AKT1 AKT2 ALB ALDH2 AMBP AMH ANGPT1 ANGPT4 ANGPTL1 ANGPTL2 ANGPTL4 ANGPTL6 ANK1 ANO1 ANPEP ANTXR1 ANTXR2 ANXA2 ANXA3 ANXA5 AOC1 AOC3 APCS APEX1 APLN APLNR APLP2 APOA1 APOB APOE APOH APOM APP APPL1 AQP1 AQP2 AQP3 AQP4 AQP5 AQP8 AQP9 AR AREG ARF1 ARF6 ARG1 ARG2 ARHGDIA ARHGEF12 ARHGEF2 ARNT ASIC2 ASS1 ATM ATOX1 ATP1A1 ATP1A2 ATP2A2 ATP2B1 ATP2B4 ATP5PF ATP6AP2 ATP6V1C1 ATP7A ATR ATRN AVP AVPR1A AVPR2 AXL B2M BAG6 BAX BCL2 BDKRB2 BDNF BGLAP BGN BIRC2 BIRC5 BMAL1 BMP15 BMP2 BMP4 BMP6 BMP7 BMPR1B BMPR2 BRAF BRCA1 BRD2 BSG BSND BTC BUB1B C1GALT1 C1QBP C1S C3 C3AR1 C4A C4BPA C5AR1 CA13 CA2 CA4 CACNA1C CACNA1E CACNA1H CACNA2D3 CADM1 CALB1 CALCA CALCRL CALD1 CAMK2A CAMK4 CANT1 CAPN3 CARD11 CARTPT CASP3 CASP9 CAT CAV1 CBS CCK CCKAR CCL4 CCL5 CCN2 CCND2 CCNE1 CCP110 CCR2 CCR3 CD151 CD274 CD28 CD34 CD36 CD38 CD4 CD40 CD40LG CD44 CD59 CD63 CD80 CD8A CD9 CDC42 CDH1 CDH11 CDH5 CDK1 CDK2 CDK20 CDK4 CDKN1B CEBPA CEBPB CELA1 CEP135 CEP152 CEP192 CETN3 CFB CFH CFL1 CFTR CGA CHD7 CHGA CHRD CHRM1 CHRM2 CHRM3 CHRM4 CHRM5 CHRNA7 CHST8 CIRBP CITED1 CLCN1 CLCN2 CLCN3 CLCNKB CLDN1 CLDN3 CLDN5 CLDN6 CLN6 CLTRN CLU CNR1 CNR2 COL17A1 COL18A1 COL4A1 COMP COMT COPB1 CORIN CPB2 CPEB1 CPM CPS1 CRABP1 CRCP CREB1 CREM CRH CRHR1 CRHR2 CRISP2 CRISP3 CRK CRLS1 CRP CRTC1 CRYAB CTH CTNNA1 CTNNB1 CTNND1 CTR9 CTRL CTSA CTSB CTSD CTSG CTSL CTTN CTXN1 CUL5 CXADR CXCL10 CXCL12 CXCL8 CXCR3 CXCR4 CXCR5 CYBA CYBB CYGB CYP11A1 CYP11B1 CYP11B2 CYP17A1 CYP19A1 CYP1A1 CYP1A2 CYP1B1 CYP21A2 CYP26A1 CYP27B1 CYP2C19 CYP2C8 CYP2J2 CYP4A11 CYP4F2 CYP51A1 CYP8B1 CYSLTR1 CYTH2 DAO DAZL DBI DCAF11 DCAF7 DCC DCN DCXR DDAH1 DDAH2 DDC DDIT3 DDX20 DDX3X DENND1A DGAT1 DHFR DHRS11 DHRS9 DICER1 DIO2 DIO3 DLD DLL1 DLL4 DMBT1 DMC1 DMD DMRTA1 DNAJA1 DNMT1 DNPEP DOT1L DPP4 DPYSL2 DRD1 DRD2 DRD4 DYSF E2F1 ECE1 ECEL1 ECM1 EDIL3 EDN1 EDN2 EDN3 EDNRA EDNRB EED EFNA1 EFNB1 EGFR EGLN1 EGR1 EIF2AK4 EMILIN1 ENC1 ENO1 ENPEP ENPP2 ENTPD1 ENTPD3 ENTPD8 EPAS1 EPCAM EPHA2 EPHB4 EPHB6 EPHX1 EPHX2 EPO EPOR EPRS1 EPX ERAP1 ERBB2 ERBB4 EREG ESAM ESPL1 ESR1 ESR2 ESRRA ESRRG ETS1 EYA1 F10 F11R F12 F13A1 F2 F2R F2RL1 F2RL3 F3 F5 F7 F9 FAAH FABP4 FADS1 FADS2 FAR1 FAS FASLG FASTKD4 FBN1 FBXW7 FDX1 FER FERMT2 FGF1 FGF10 FGF2 FGF21 FGF4 FGF7 FGF9 FGFBP1 FGFR1 FGL2 FHL2 FIGLA FKBP1A FKBP1B FKBP4 FLI1 FLII FLT1 FMN1 FN1 FOS FOXA1 FOXC1 FOXG1 FOXM1 FOXO1 FOXO3 FOXP2 FOXP3 FRK FSCN1 FSHB FSHR FST FTO FURIN FYN G6PD GAB1 GABARAP GAD1 GAL GALR1 GAP43 GAPDH GAST GATA4 GATA6 GBA1 GCG GCH1 GCK GDF3 GDF9 GDI1 GDNF GH1 GHR GHRH GHRL GIP GIT1 GJA1 GJA4 GJA5 GJB1 GJB2 GJB3 GJC1 GLO1 GLP1R GLP2R GNA11 GNAI1 GNAI2 GNAQ GNAS GNRH1 GNRH2 GNRHR GPAT4 GPBAR1 GPD1 GPER1 GPI GPR149 GPR55 GPR68 GPT GPX1 GPX4 GREM1 GRIA1 GRIN1 GRIN2C GRK4 GRK5 GRM1 GRM5 GRN GRP GRPR GSK3A GSK3B GSN GSR GSTA1 GUCY2C H1-8 H2BC11 HABP2 HAO1 HAPLN1 HAVCR1 HBEGF HBP1 HCRT HCRTR2 HDAC1 HDAC2 HDAC4 HDAC7 HDAC9 HGF HIF1A HK2 HMGB1 HMGCR HMOX1 HMOX2 HNRNPA2B1 HNRNPK HOXA11 HPGD HPGDS HPRT1 HPSE HPX HRAS HRG HRH1 HRH2 HSD11B1 HSD11B2 HSD17B12 HSD17B4 HSD3B1 HSF1 HSF2 HSP90B1 HSPA1A HSPA8 HSPB1 HSPB6 HSPD1 HSPH1 HTR1A HTR1D HTR2A HTR2B HTR2C HTR3A HTR4 HTR7 HTRA1 HTRA3 HYAL1 HYAL2 IAPP IBSP IDH2 IDO1 IFITM1 IFITM3 IFT88 IGF1 IGF1R IGF2 IGFBP1 IGFBP2 IGFBP4 IGFBP5 IKBKB IL11 IL15 IL17RA IL1B IL22 IL6 IL6R IL6ST ILK INHA INHBA INHBB INS INSIG1 INSL3 INSR INSRR IQGAP1 IRS1 IRS2 IRS4 ITGA1 ITGA2 ITGA2B ITGA4 ITGA6 ITGB1 ITGB2 ITGB3 ITLN1 ITPKB ITPR1 JAG1 JAG2 JAK2 JAM3 JUN JUND KAT2B KCNA5 KCNB1 KCNH2 KCNJ1 KCNJ10 KCNJ16 KCNJ2 KCNJ5 KCNJ8 KCNK2 KCNK5 KCNK7 KCNMA1 KCNMB1 KCNN1 KCNN2 KCNN3 KCNN4 KCNQ1 KCNQ4 KCNS3 KDM3A KDR KHDRBS1 KISS1 KIT KITLG KL KLF10 KLF2 KLF9 KLHDC2 KLHL8 KLK1 KLK2 KLK3 KLKB1 KNG1 KRAS KRIT1 KRT14 KRT5 LAMC2 LAPTM4A LATS1 LCAT LDLR LEF1 LEP LEPR LGALS1 LGR4 LGR5 LHB LHCGR LIF LIPA LIPC LIPG LMNA LNPEP LOX LPAR1 LPAR2 LPAR3 LPAR4 LPAR6 LPIN1 LPL LRP1 LRP4 LSP1 LTA4H LTBP1 LYG2 LYZ MAEA MAGOH MAOA MAP3K15 MAP4K5 MAPK1 MAPK14 MAPK3 MAPK7 MAPK8 MAPKAPK2 MAPKAPK3 MAT1A MATN1 MAX MB MCAM MDK MDM2 MECOM MED23 MEOX2 MERTK MET MFGE8 MGARP MGAT1 MGLL MIF MIP MKI67 MMP1 MMP13 MMP14 MMP15 MMP17 MMP19 MMP2 MMP20 MMP23B MMP3 MMP7 MMP8 MMP9 MPO MPRIP MSTN MTHFR MTNR1B MTOR MUC1 MYC MYD88 MYH6 MYL12B MYL9 MYLK MYOCD NAA15 NAIP NAMPT NAV2 NCAM1 NCF1 NCOA1 NCOA2 NCOA3 NCOA6 NCOR2 NCSTN NDUFB8 NECTIN2 NECTIN3 NEDD4 NEDD4L NES NEU1 NFAT5 NFATC3 NFE2L2 NFIL3 NGF NGFR NGLY1 NHERF2 NID1 NKX2-1 NLK NLRP3 NLRP4 NMU NODAL NOG NOLC1 NOS1 NOTCH1 NOTCH2 NOTCH3 NPC2 NPEPPS NPFF NPM1 NPPB NPPC NPR1 NPR2 NPR3 NPVF NPY NPY1R NPY2R NPY4R NPY5R NR0B1 NR1D1 NR1H2 NR1H4 NR1I2 NR2C1 NR2C2 NR2F2 NR3C1 NR3C2 NR4A1 NR5A1 NR5A2 NR6A1 NRG1 NRIP1 NRP1 NSMF NT5E NTF3 NTRK1 NTRK2 NTS NTSR1 NUCB2 NUCLEOLIN OCLN OCRL ODC1 OLFM4 OPRM1 OPTN ORAI1 OSTN OTX2 OXTR P2RX1 P2RX4 P2RX5 P2RX7 P2RY1 P2RY12 P2RY2 P2RY4 P2RY6 P4HB PABPC1L PAEP PAK1 PAPPA PARK7 PARP1 PAX2 PCNA PCSK1 PCSK4 PCSK5 PDC PDCD10 PDE2A PDE3A PDE4A PDE4D PDE5A PDF PDGFA PDGFB PDGFC PDGFRB PDLIM7 PDYN PEBP1 PECAM1 PELP1 PENK PER1 PER2 PGF PGR PGRMC1 PHB1 PHB2 PHC1 PIK3C2A PIK3CG PIN1 PKD1 PKD2 PLA2G10 PLA2G1B PLA2G4A PLA2G6 PLA2G7 PLAT PLCB3 PLCG1 PLD1 PLK2 PLK4 PMCH PNOC PNPLA2 PNPLA3 POFUT1 POMC PPARA PPARD PPARG PPARGC1A PPEF1 PPP1R12A PPP1R14A PPP1R15A PPP1R9B PPP5C PPY PRCP PRDX1 PRDX2 PRDX4 PREX1 PRF1 PRG2 PRKAA1 PRKCA PRKCB PRKCD PRKCQ PRKCZ PRKG1 PRKG2 PRL PRLH PRLR PRNP PROC PROK2 PROKR2 PROS1 PRSS23 PRSS35 PRSS8 PRTN3 PSCA PSEN1 PSEN2 PSG1 PTAFR PTEN PTGDR PTGDS PTGER1 PTGER2 PTGER3 PTGER4 PTGES PTGES2 PTGFR PTGIR PTGIS PTGR1 PTGS1 PTGS2 PTH1R PTH2R PTHLH PTK2 PTK2B PTN PTP4A3 PTPN1 PTPN11 PTPRB PTPRC PTX3 PVALB PYY QRFP RAB13 RAB6A RAC1 RAF1 RALGAPA1 RAMP1 RAMP2 RANBP9 RAP1A RAPSN RARB RARG RARRES2 RBP4 RCAN1 REC8 RENBP REST RET RGCC RGN RGS2 RGS4 RGS5 RHCG RHO RHOA RHOB RHOJ RICTOR RIPK4 RNLS RNPEP ROBO4 RP1 RPL7 RPS6KA3 RPS6KB1 RSPO1 RTN4 RUNX1 RUNX2 RXFP1 RXRA RYR1 RYR3 S100A1 S100A8 S100A9 S1PR1 S1PR2 S1PR3 S1PR4 SASS6 SAT1 SBF1 SCARB1 SCD SCG2 SCNN1B SCNN1G SDC1 SDC4 SDHA SDHD SEMA3A SERPINA1 SERPINB1 SERPINB6 SERPINC1 SERPIND1 SERPINE1 SERPINE2 SERPINF1 SERPINF2 SERPINI1 SET SFRP1 SFTPA1 SFTPA2 SGK1 SGPL1 SGPP1 SH2B1 SH2B2 SH2D2A SH3BP4 SHB SHBG SHC1 SHH SIGMAR1 SIRT1 SIX6 SLC12A1 SLC12A2 SLC12A5 SLC12A6 SLC14A2 SLC19A1 SLC22A2 SLC22A8 SLC24A3 SLC25A4 SLC26A4 SLC29A1 SLC2A1 SLC32A1 SLC4A1 SLC4A7 SLC5A2 SLC6A1 SLC6A2 SLC6A3 SLC6A4 SLC6A6 SLC7A1 SLC8A1 SLC9A1 SLC9A3 SLCO2A1 SLIT2 SLIT3 SLPI SMAD2 SMAD3 SMAD4 SMAD7 SMARCA1 SMO SNAP23 SNAP25 SNTA1 SOCS1 SOCS3 SOD1 SOD2 SOD3 SORD SP1 SP3 SPARC SPHK2 SPO11 SPR SPRY4 SRC SRD5A2 SREBF2 SRF SRR SST STAR STAT1 STAT3 STAT5B STC1 STIL STIM1 STK39 TAC1 TAC3 TAC4 TACR1 TACR3 TAF4B TBP TBXA2R TBXAS1 TCF7L2 TDO2 TEAD4 TEK TERT TF TFAP2A TFF3 TGFA TGFB1 TGFB2 TGFBI TGFBR1 TGFBR2 TGFBR3 TGM2 TGM4 TH THBD THBS1 THBS2 THOP1 THPO TIAM1 TIE1 TIMP1 TIMP2 TIMP3 TJP1 TKT TLR2 TLR4 TLR6 TM4SF1 TMED7 TMEM154 TMSB4X TNC TNF TNFAIP6 TNFRSF11A TNFRSF11B TNFRSF12A TNFRSF19 TNFRSF1A TNFSF10 TNFSF11 TNNC1 TNNI3 TNNT2 TOP2B TP53 TP73 TPT1 TRH TRO TRPA1 TRPC1 TRPC3 TRPC5 TRPC6 TRPM2 TRPM4 TRPM5 TRPM7 TRPM8 TRPV1 TRPV2 TRPV3 TRPV4 TRPV5 TRPV6 TSC1 TSC22D1 TSHB TSHR TSPO TTLL5 TWIST1 TXN TXN2 TXNIP TYMP TYRO3 U2SURP UBE2I UBE3A UBXN8 UCHL1 UCN UCN2 UCN3 UCP1 UCP2 UMOD USF2 UTS2 UTS2B UTS2R VAMP2 VASP VAV1 VCAM1 VCAN VDR VEGFA VEGFC VEGFD VGF VIM VIP VIPR1 VIPR2 VLDLR VRK1 VTN VWF WNK1 WNT1 WNT3A WNT4 WT1 XDH XIAP XPNPEP2 YARS1 YES1 ZNF703 ZP2 ZP3
Column: NIHMS1512133-supplement-3.xlsx-Figure_7B__Prog_Functions-Name
Caption: (Figure 7D). All of the genes within a differentially expressed pathway are provided in **Data S2**

Genes (1321): A2M ABCA1 ABCB1 ABCC4 ABCG2 ABTB1 ACACA ACAD8 ACADL ACD ACE2 ACER1 ACHE ACOT8 ACOX1 ACP3 ACTA2 ACTB ADAM10 ADAM12 ADAM17 ADAM22 ADAM33 ADAMTS1 ADAMTS10 ADCYAP1 ADH1A ADIPOQ ADM ADORA2A ADORA2B ADRA1A ADRB2 ADRB3 AGO1 AGO2 AGT AGTR1 AGTR2 AHR AHSG AIMP2 AKAP12 AKR1B10 AKR1C3 AKT1 ALB ALCAM ALDH1A3 ALOX15B AMACR AMBP AMD1 AMELX AMH ANGPT1 ANGPTL2 ANGPTL4 ANPEP ANTXR1 ANXA1 ANXA2 ANXA3 ANXA4 ANXA6 AOC1 AOX1 APC APCS APEX1 APLN APOA1 APOE APOM APP AQP1 AQP2 AQP4 AR AREG ARF1 ARF6 ARG1 ARG2 ARHGDIA ARHGEF2 ARID4B ARNT ASAH1 ASCL1 ATF3 ATF4 ATM ATP1A1 ATP2A2 ATP6V0C ATXN3 AURKA AURKB AVP AXL AZIN1 B4GALT1 BAG1 BARX2 BAX BCAR1 BCL2 BCL2L1 BCL6 BDKRB2 BDNF BECN1 BEST1 BGN BHLHA15 BID BIN1 BIRC5 BMI1 BMP2 BMP4 BMP6 BMP7 BMPR2 BNIP3 BRAF BRCA1 BRCA2 BSG BTBD7 BTC BTG1 BTG2 C1QBP C1S C3 C3AR1 C4A C5AR1 CADM3 CALCA CALCRL CALR CAPN1 CAPN3 CASP1 CASP2 CASP3 CASP6 CASP8 CAST CAT CAV1 CBL CBX3 CCL5 CCN1 CCN2 CCNA2 CCNB1 CCND1 CCND2 CCNE1 CCNG1 CCR2 CCR3 CD151 CD274 CD276 CD28 CD34 CD36 CD4 CD40 CD40LG CD44 CD53 CD79A CDC20 CDC25B CDC25C CDC34 CDC37 CDC42 CDH1 CDH11 CDH13 CDH2 CDH3 CDH5 CDK1 CDK2 CDK2AP1 CDK4 CDK5 CDK6 CDK8 CDKN1A CDKN1B CDX1 CDX2 CEBPA CEBPB CEBPD CELA1 CEP135 CFL1 CFLAR CFTR CHD6 CHEK1 CHEK2 CHFR CHGA CHIT1 CIDEC CIRBP CIT CKMT1B CLASRP CLDN1 CLDN16 CLDN3 CLDN4 CLDN5 CLDN7 CLEC3B CLIP1 CLIP2 CLU CNEP1R1 CNPY2 CNR1 CNR2 COG3 COL10A1 COL17A1 COL18A1 COL2A1 COL3A1 COMP COPS8 COQ8A CPB2 CREB1 CREG1 CRH CRHR1 CRHR2 CRIPTO CRK CRP CRYAB CST3 CTBP1 CTCF CTDNEP1 CTNNA1 CTNNB1 CTNND1 CTRL CTSB CTSD CTSG CTSH CTSK CTSL CTSS CTTN CXADR CXCL10 CXCL11 CXCL12 CXCL8 CXCR4 CYBB CYC1 CYCS CYLD CYP19A1 CYP4A11 CYSLTR1 DAB2 DAB2IP DAG1 DCN DDAH1 DDB1 DDB2 DDR1 DDR2 DDX3X DES DGAT2 DGCR8 DICER1 DKK1 DLGAP5 DMD DMPK DNAJC2 DNM1L DNMT1 DOK1 DOLPP1 DPH1 DPP4 DPP8 DPP9 DPYD DPYSL2 DRD2 DROSHA DTYMK DUSP1 DUSP12 DYNLT1 DYRK1A E2F1 E2F3 EBAG9 ECE1 ECM1 EDA EDN1 EDN2 EDN3 EDNRA EDNRB EEF1A1 EEF1A2 EEF2 EFEMP2 EFNA1 EGFR EGLN1 EGR1 EGR2 EHMT2 EIF1 EIF2AK2 EIF3H EIF4E EIF5A EIF5B ELAVL1 ELOC EMB EML2 ENC1 ENDOU ENGASE ENTPD1 EPAS1 EPCAM EPHA2 EPHB4 EPO EPX ERBB2 ERBB3 EREG ERG ESAM ESM1 ESR1 ESR2 ESRRA ETF1 ETFB ETS1 ETS2 ETV1 EXO1 EZH2 EZR F10 F11R F12 F13A1 F2 F2R F2RL1 F2RL3 F3 FA2H FAP FASLG FBLN1 FBLN2 FBLN5 FBN1 FBXO5 FDX1 FEN1 FERMT2 FGF1 FGF10 FGF2 FGF4 FGF7 FGF8 FGF9 FGFBP1 FGFR1 FGFR2 FHL2 FLI1 FLOT1 FLT1 FLT3LG FN1 FOS FOSB FOSL1 FOXA1 FOXA2 FOXC1 FOXE1 FOXG1 FOXM1 FOXO1 FOXO4 FOXP3 FRAS1 FREM1 FRG1 FSCN1 FSTL1 FURIN FYN G6PD GABARAP GABARAPL1 GADD45B GADD45G GAL GAPDH GAST GATA1 GATA3 GATA4 GATA6 GBA1 GBP2 GCG GCK GCLC GDF15 GDF5 GDF6 GDF7 GDF9 GDNF GDPD2 GGNBP2 GH1 GHR GHRH GHRL GIPC1 GIT1 GJA1 GJB1 GJB2 GLI1 GLIS2 GLO1 GLUL GMFB GMNN GNA11 GNA15 GNAQ GNAS GNAZ GNL3 GNRH1 GPAA1 GPC3 GPD1 GPD2 GPI GPR55 GPT GPX4 GREM1 GRHPR GRIN1 GRIN2B GRIN2C GRP GSK3A GSK3B GSN GSR GZMA H6PD HABP2 HAGH HAO1 HAS2 HAS3 HAVCR1 HBEGF HDAC1 HDAC2 HDAC3 HDAC4 HDAC7 HDGF HES1 HES5 HGF HHEX HHIP HIF1A HIPK3 HIRA HMGA2 HMGB1 HMGCR HMGN1 HMOX1 HNF4A HNRNPA2B1 HNRNPK HOMER1 HOXA3 HOXA9 HOXB7 HPGDS HPSE HPX HRAS HRH1 HRH2 HS6ST1 HSD11B1 HSF1 HSPA1A HSPA2 HSPA4 HSPA5 HSPA9 HSPB1 HSPD1 HTR1A HTR2A HTRA1 HYAL1 IAPP IARS1 ICMT ID2 ID4 IDH2 IFITM3 IFNAR1 IGF1 IGF1R IGF2 IGF2R IGFBP1 IGFBP2 IGFBP4 IGFBP5 IKBKB IL11 IL13RA2 IL17C IL1B IL22 IL6 ILK INHBA INO80C INS INSIG1 INSIG2 INSM1 INSR IRF1 IRF2 IRF6 IRS1 IRS4 ISL1 ITGA1 ITGA2 ITGA2B ITGA3 ITGAV ITGB1 ITGB2 ITGB3 ITGB4 JAG1 JAK1 JAK2 JAK3 JAM3 JUN JUNB JUP KAT2A KCNA3 KCNH2 KCNN4 KDM1A KDM4C KDM6B KDR KEAP1 KIF1A KIF2C KIT KITLG KL KLF15 KLF2 KLF4 KLF5 KLF6 KLF8 KLF9 KLK1 KLK2 KLK3 KLKB1 KMT2A KNG1 KPNA2 KRAS KRIT1 KRT12 KRT14 KRT5 L1CAM LAMA1 LAMC2 LAMP1 LAMP2 LARS2 LATS1 LDB1 LDHA LDLR LEFTY1 LEP LEPR LGALS1 LGALS3 LGR4 LGR5 LIF LIMA1 LIMD1 LIN28A LIPA LMNA LMO4 LOX LPAR1 LPAR6 LPIN1 LPP LRP1 LRP5 LRRN1 LSP1 LTBP1 LYN LYZ LZTS1 LZTS2 M6PR MALT1 MAP2 MAP2K1 MAP2K6 MAP3K1 MAP3K2 MAPK1 MAPK14 MAPK3 MAPK8 MAPKAPK2 MAPRE1 MAPT MARCKS MAT1A MAT2A MC2R MCAM MCM2 MCRS1 MDH1 MDK MDM2 MECOM MED1 MEN1 MET MFGE8 MGLL MID2 MIF MITF MKRN1 MKRN3 MLANA MMEL1 MMP1 MMP11 MMP13 MMP14 MMP16 MMP19 MMP2 MMP21 MMP3 MMP7 MMP8 MMP9 MOS MPC2 MPL MPO MRC1 MRC2 MRE11 MS4A1 MSRA MST1 MSTN MSX1 MTOR MTSS1 MUC1 MUL1 MXI1 MYB MYBBP1A MYBL2 MYC MYCBP2 MYCN MYD88 MYF5 MYF6 MYH10 MYH11 MYLK MYOCD MYOD1 MYOG NAA10 NAA15 NAMPT NCAM1 NCF1 NCOA1 NCOA3 NCOR1 NCOR2 NCSTN NDRG1 NDRG2 NDRG3 NECTIN2 NEDD4 NEK6 NELL1 NES NEU1 NFATC2 NFE2L2 NFKBIA NFYA NGF NGFR NHERF1 NIFK NKX2-1 NKX2-2 NLRP3 NODAL NOG NOP2 NOP53 NOS1 NOTCH1 NOTCH2 NOTCH3 NOTCH4 NPM1 NPPB NPPC NPR2 NPY NPY5R NR1H2 NR1H4 NR1I3 NR3C1 NR3C2 NR4A1 NR5A2 NRF1 NRG1 NRN1 NRP1 NSMCE2 NSUN2 NT5E NTF3 NTN1 NTRK2 NTS NTSR1 NUPR1 OCLN ODAM ODC1 OLFM3 ONECUT1 P2RX4 P4HB PAF1 PAK1 PALLD PAPPA PAQR3 PARP1 PARP10 PAX2 PAX3 PAX5 PAX6 PAX8 PBX1 PC PCNA PDCD10 PDCD6 PDE1B PDE2A PDE4A PDE4D PDE5A PDE6A PDE7A PDF PDGFA PDGFB PDGFC PDGFD PDGFRB PDPK1 PDX1 PEA15 PECAM1 PER2 PER3 PGF PGK1 PGM1 PGM2 PGR PHLPP1 PHOX2B PIAS1 PIAS4 PID1 PIF1 PIGT PIK3C3 PIK3CA PIK3CG PIM1 PIN1 PITPNA PITX1 PKD1 PLA2G1B PLA2G6 PLAT PLCB3 PLCG1 PLD1 PLEC PMP22 PNOC POLG POLR2A POMC POR PORCN POSTN POU2F1 POU3F1 POU4F1 POU4F2 PPARA PPARD PPARG PPARGC1A PPAT PPIA PPM1A PPM1D PPP1R13B PPP2CA PPP2R2A PQBP1 PRDM1 PRDX1 PRDX3 PRDX6 PREX1 PRF1 PRG2 PRIMA1 PRKCA PRKCB PRKCD PRKCG PRKCH PRKCI PRKCQ PRKCZ PRKD1 PRKRA PRL PRMT1 PRMT5 PRNP PROC PROM1 PROX1 PRSS23 PRSS8 PRTN3 PSAP PSAT1 PSEN1 PSMC3 PSMD10 PSME1 PSTPIP1 PTAFR PTBP1 PTCH1 PTDSS1 PTEN PTGDR PTGDS PTGER2 PTGER3 PTGER4 PTGES PTGS1 PTGS2 PTHLH PTK2 PTMA PTN PTP4A3 PTPN1 PTPN11 PTPN13 PTPN6 PTPRB PTPRD PTPRH PTPRN2 PTX3 PXN PYCARD PYGL PYY PZP RAB13 RAC1 RACK1 RAD17 RAD51 RAD52 RAD54B RAF1 RAMP2 RAP1A RARA RARB RASD1 RASGRP2 RASSF1 RB1 RBBP7 RBPMS2 RECQL4 RECQL5 REL RELA RELB RERG REST RET REV3L REXO2 RFTN1 RGL4 RGMB RHOA RHOC RICTOR RIPK3 RIPK4 RNF20 RNF34 ROBO4 ROCK2 RORC RPL10 RPL12 RPL22 RPL22L1 RPL23 RPL24 RPL27 RPL28 RPL29 RPL34 RPL36 RPL37A RPS19 RPS4X RPS6KB1 RPSA RPTOR RRM2 RTN4 RUNX1 RUNX2 RUNX3 RXFP1 RXRA RXRG S100A8 S100A9 S1PR1 S1PR2 S1PR3 SALL4 SARM1 SAT1 SCD SCGN SDC1 SDC4 SDHB SDHC SDHD SELENOP SEMA3A SEMA3B SEMA7A SERPINA1 SERPINB1 SERPINB5 SERPINC1 SERPINE1 SERPINE2 SERPINF1 SERPINI1 SETD2 SFN SFRP1 SFTPA1 SFTPA2 SGK1 SGPP1 SH2B2 SH2D2A SH3KBP1 SHB SHBG SHC1 SHH SHMT1 SHROOM3 SIGIRR SIRT1 SIRT3 SIX1 SLC11A1 SLC12A2 SLC12A6 SLC15A1 SLC20A2 SLC25A4 SLC25A5 SLC29A1 SLC2A1 SLC31A2 SLC39A4 SLC40A1 SLC4A7 SLC5A1 SLC6A4 SLC6A6 SLC9A1 SLIT2 SLPI SMAD1 SMAD2 SMAD3 SMAD4 SMAD6 SMARCA2 SMARCA4 SMO SMOX SNAI1 SNAI2 SNAP23 SNCA SNCG SNF8 SOCS1 SOCS3 SOD1 SOD2 SOX11 SOX2 SOX5 SOX6 SOX9 SP1 SP3 SP7 SPAM1 SPARC SPATA4 SPHK2 SPINT1 SPRY4 SRC SRF SS18 SST SSTR2 ST14 ST8SIA1 STAT1 STAT3 STAT5B STEAP1 STEAP4 STIL STIM1 STK25 STK4 STMN1 STMN2 SULF2 SUPT4H1 SURF6 SUZ12 SWAP70 SYNPO TAC1 TAC3 TACC2 TACR1 TACR3 TARP TBL1XR1 TBP TBX18 TBX3 TBX5 TBXA2R TCF20 TDG TEK TERT TF TFCP2L1 TFPI2 TGFA TGFB1 TGFB1I1 TGFB2 TGFBI TGFBR1 TGFBR2 TGM2 THBD THBS1 THBS2 TIAM1 TIE1 TIMM17A TIMP1 TIMP2 TIMP3 TIPIN TJP1 TKT TLR2 TLR4 TLR6 TLX1 TMPRSS6 TMSB4X TNC TNF TNFRSF11A TNFRSF11B TNFRSF12A TNFRSF1A TNFSF11 TNKS TNNI3 TOE1 TOR1A TP53 TP53INP1 TP73 TPM1 TPM2 TREH TRH TRHR TRIM29 TRMT5 TRPC1 TRPC3 TRPC6 TRPM2 TRPV1 TRPV4 TSC1 TSC2 TSHR TSN TSNAX TTLL5 TUBG1 TWIST1 TXN TXNIP TYMP UBE2C UBE2D3 UBE3A UBQLN1 UBTF UBXN4 UCN UCP1 UCP2 UHRF1 URI1 USP18 USP7 UTS2 VASH1 VASP VAV1 VCAM1 VCAN VCL VCP VDR VEGFA VEGFC VEGFD VIM VIP VTN VWF WASF1 WDR36 WFDC1 WNT1 WNT10B WNT11 WNT3A WNT5A WNT6 WNT7A WNT7B WNT9A WRN WRNIP1 WT1 XBP1 XDH XIAP XRCC2 XRCC3 XRCC5 XRCC6 XYLB YARS1 YBX1 YBX3 YES1 YPEL5 YWHAQ YWHAZ YY1 ZBTB16 ZEB1 ZFX ZIC2 ZNF217
Column: NIHMS1512133-supplement-3.xlsx-Fig_7C-_up_in_Prog-Device-Name
Caption: (Figure 7D). All of the genes within a differentially expressed pathway are provided in **Data S2**

Genes (264): AANAT ABCB1 ADCY6 ADM ADORA1 ADRB2 ADRB3 AGT AGTR1 AKAP7 AKT1 ALB APCS APP AQP1 AQP2 AQP3 AQP4 AQP9 ASIC2 ASPH ASTN1 ATG7 ATP12A ATP1B2 ATP2A1 ATP2A2 ATP2A3 ATP5IF1 ATP6V1E1 ATR AVP BCL2 BDNF BID BSG CACNA1C CACNA1G CACNA1S CALB2 CALCA CAMK2G CANT1 CASQ1 CASQ2 CAT CAV1 CBL CD44 CDC42 CDH2 CFH CFTR CHRNA7 CLCN2 CLCN4 CLDN14 CNP CNR1 CNTN1 CRH CRIP2 CXCL12 CXCL8 CYBB CYP2D6 DAG1 DMD DNM1 DRD2 DTNA EDN1 EEF1A1 EGFR ENTPD1 EPO ERBB4 ERG ESRRG F2RL1 FADD FAS FGF2 FKBP1B FYN GAPDH GCG GDNF GHRH GJA1 GJA3 GJB1 GLUL GNAI3 GRM5 HBEGF HSPA1A HSPD1 HTR2A HTT IGF1 IL1B IL6 INS ITGA3 JPH1 JUN KCNA5 KCNE1 KCNJ1 KCNJ10 KCNJ13 KCNJ2 KCNJ5 KCNJ6 KCNJ9 KCNK1 KCNK10 KCNMA1 KCNN1 KCNN3 KCNN4 KCNQ1 KCNQ4 KLK1 KNG1 KYAT1 L1CAM LCK LEP LETM1 LGI4 LONP1 MAL MAPK1 MAPK14 MAPK3 MAPK8 MET MPZ MSRB2 MST1R MYD88 MYH6 MYLK NCAM1 NCOA6 NEU1 NGF NGFR NKX6-2 NOS1 NPFF NPPC NPY NR3C2 NRG1 NRG3 NRP1 NTRK2 OGT OPRD1 OPRM1 P2RX1 P2RX4 P2RX7 P2RY1 P2RY12 P2RY2 PACSIN3 PARP1 PAX6 PDE3A PDE4D PDYN PENK PFN1 PIK3CG PLP1 POMC PPP1CB PPP1R1A PRF1 PRKCA PRKCZ PROS1 PRX PTEN PTGER2 PTGFR PTPRZ1 QSOX2 RAB3A RAF1 RASA4 RELN RHOA RYR1 RYR3 S100A1 SDC1 SEMA3A SERPINA1 SERPINB6 SERPINF1 SGK1 SHH SLC12A1 SLC12A2 SLC12A5 SLC12A6 SLC18A2 SLC19A1 SLC1A2 SLC32A1 SLC46A1 SLC5A1 SLC5A11 SLC6A1 SLC6A2 SLC6A3 SLC6A4 SLC6A5 SLC6A9 SLC8A1 SLC9A1 SLC9A3 SLC9A7 SNCA SNTA1 SOD1 SOD2 SRA1 SRC SRL SST SYP SYT1 TAC1 TBXA2R TF TGFA TNC TNF TP53 TPCN1 TRH TRPC1 TRPC6 TRPM4 TRPM5 TRPM7 TRPV1 TRPV2 TRPV3 TRPV4 TTC1 TYROBP UCN2 UCP2 UTS2 VEGFA VIP ZNF706
Column: NIHMS1512133-supplement-3.xlsx-Fig_7D_down_in_Prog-Device-Name
Caption: (Figure 7D). All of the genes within a differentially expressed pathway are provided in **Data S2**

Genes (638): A2M ABAT ACHE ADA ADCYAP1 ADCYAP1R1 ADIPOQ ADM ADORA1 ADORA2A ADRA1A ADRA2A ADRA2C ADRB2 ADRB3 AGT AGTR1 AGTR2 AIFM1 AIFM3 AKAP1 AKT1 ALB ALG10B AMFR ANO1 ANXA6 APLN APOA1 APP AQP4 ARF6 ARHGAP1 ARHGDIA ARHGDIB ARL2 ARNT ATP1A1 ATP2A3 ATP2B1 ATP5F1A ATP5MF ATP5PD ATP5PO ATRX AVP AVPR1A AVPR2 BAK1 BAX BCL2 BCL2L1 BCL2L11 BCO2 BDKRB2 BDNF BEST1 BID BIN1 BIRC5 BLVRA BMPR2 BNIP3 BNIP3L CACNA1B CACNA1C CACNA1D CACNA1G CACNA1S CADPS CALB1 CALCA CALCRL CAMK1 CAMK2A CAMK2N2 CAMK4 CANT1 CARTPT CASP1 CASP2 CASP3 CASP6 CASP7 CASP8 CASQ2 CAT CAV1 CCK CCKAR CCN1 CCR2 CD28 CDC42 CDH1 CDH2 CDK5 CFL1 CFTR CHRM1 CHRM2 CHRM3 CHRM4 CHRNA7 CKMT1B CLCN1 CLCN2 CLCN3 CLCN4 CLCN5 CLDN5 CLIC1 CNGB1 CNR1 CNR2 CPEB1 CPS1 CREB1 CRH CRY1 CTH CTNNB1 CTSV CXCL10 CXCL12 CXCL8 CYBA CYCS CYLD CYP19A1 CYP2C8 CYSLTR1 DAB2 DAGLA DAPK1 DAXX DBN1 DDC DENND1A DGKE DLX4 DLX6 DMD DNM1 DNM1L DNTT DPP10 DPYSL2 DRD1 DRD2 DRD4 E2F1 EDN1 EDN3 EDNRA EDNRB EGFR EGR1 ENDOG ENPP2 ENTPD2 EPHA4 EPO ERBB2 ERBB3 ERG EXOC8 F10 F2 F2R F2RL1 F2RL3 F5 FAAH FAR1 FAS FASLG FGF2 FIS1 FKBP1B FN1 FOS FSTL1 FTH1 FXYD1 GABARAP GAL GALR1 GALR3 GAST GBA1 GCG GCK GCNT2 GDNF GH1 GHRH GHRL GJA1 GJA5 GJB2 GJC1 GLP1R GLUL GNA11 GNA13 GNAI1 GNAI3 GNAO1 GNAQ GNAS GNAT1 GNAT2 GNRH1 GNRHR GPER1 GRIA1 GRIA2 GRIA3 GRID2 GRIK1 GRIK2 GRIN1 GRIN2A GRIN2B GRIN2C GRM1 GRM2 GRM5 GRP GRPR GSK3B GSN GSR GTF2E1 GTF3C5 GZMA GZMH HAX1 HCN2 HCRT HCRTR2 HGF HIF1A HINT2 HK2 HMOX1 HMOX2 HNF1A HNF4A HNRNPL HOMER1 HRH1 HRH2 HSH2D HSPA1A HSPA9 HTR1A HTR2A HTR2B HTR2C HTR3A HTR4 HTR5A HTR6 HTR7 HVCN1 IAPP IGF1 IGF1R IGF2 IGF2R IGHMBP2 IKBKB IKZF1 IL1B IL1R1 IL6 INHBA INS INSR IRS1 ITGA2B ITGB1 JPH1 JUN JUND KCNA1 KCNA2 KCNA3 KCNA5 KCNB1 KCNB2 KCNC1 KCNC3 KCND3 KCNE1 KCNE2 KCNE3 KCNG1 KCNH2 KCNJ10 KCNJ13 KCNJ16 KCNJ2 KCNJ5 KCNJ6 KCNJ8 KCNK1 KCNK10 KCNK2 KCNK5 KCNK6 KCNK9 KCNMA1 KCNMB1 KCNN1 KCNN2 KCNN3 KCNN4 KCNQ1 KCNQ2 KCNQ3 KCNQ4 KCNS3 KDR KIF17 KISS1 KIT KITLG KNG1 KPNA2 LEP LEPR LGI1 LPAR2 LPAR3 LPL LRRK2 LSAMP LYZ MAP2K4 MAP3K14 MAPK1 MAPK14 MAPK3 MAPK8 MAPT MBP MCL1 MCOLN3 MCU MECP2 MEF2A MEF2D MET MFN1 MFN2 MIF MMEL1 MMP2 MS4A2 MSH6 MSRA MTOR MUL1 MYD88 MYL9 MYLK NALCN NAMPT NCS1 NDUFA2 NDUFAF1 NDUFS4 NECTIN2 NEU1 NFATC1 NFATC4 NFE2L2 NGF NGFR NKX2-1 NMB NMU NOA1 NOS1 NOTCH1 NPC1 NPFF NPPB NPPC NPR1 NPR2 NPR3 NPY NPY1R NPY2R NR3C1 NR3C2 NR4A2 NRF1 NTF3 NTN1 NTRK1 NTRK2 NTS NTSR1 NUCB2 NYX OGT OPN4 OPRD1 OPRL1 OPRM1 OXTR P2RX1 P2RX4 P2RX7 P2RY1 P2RY2 P2RY4 PARK7 PARP1 PDC PDE3A PDE4D PDE5A PDPK1 PDYN PECAM1 PENK PER2 PEX2 PEX5L PFN2 PGLYRP1 PIK3CA PIK3CB PIM1 PKD2 PLA2G4A PLAT PLIN3 PLP1 PMCH PNOC POMC PPARA PPARD PPARG PPARGC1A PPID PPP1R1B PPY PRF1 PRKCA PRKCD PRKCQ PRKCZ PRKG1 PRL PRLH PRNP PROK2 PSEN1 PTBP1 PTEN PTGER2 PTGER3 PTGFR PTGS2 PTHLH PTK2 PTK2B PTPN11 PTPN6 PUM2 PVALB PYCARD PYY RAD51 RAF1 RAP1A RCAN1 REST RGS9 RHO RHOA RIC3 RIT2 RND1 RYR1 RYR3 S1PR1 SCN1A SCN5A SCN7A SCNN1A SCP2 SCRIB SEMA3A SEMA5B SERPINF1 SERPINI1 SGK1 SIGMAR1 SLC11A2 SLC12A1 SLC12A2 SLC12A5 SLC15A1 SLC17A7 SLC1A1 SLC1A2 SLC1A3 SLC1A6 SLC24A2 SLC25A10 SLC25A12 SLC25A27 SLC25A4 SLC25A5 SLC25A6 SLC26A3 SLC26A6 SLC2A2 SLC2A3 SLC36A1 SLC45A2 SLC4A10 SLC4A4 SLC5A1 SLC5A7 SLC5A8 SLC60A2 SLC6A1 SLC6A3 SLC6A4 SLC6A5 SLC8A1 SLC9A1 SLIT2 SNAI1 SNAP23 SNAP25 SNCA SOD1 SOD2 SRC SRI SST SSTR1 SSTR2 SSTR3 STAC3 STAR STAT3 STK11 STRA6 STX1A SUMO1 SYN1 SYNJ1 SYP TAC1 TAC3 TACR1 TACR3 TAF1 TBC1D4 TBCD TBXA2R TF TFAM TGFB1 TGM2 TH THRB TIMP1 TLR4 TLR7 TMEM38A TNF TNFSF10 TNFSF13B TP53 TPCN1 TRH TRHR TRPA1 TRPC1 TRPC3 TRPC5 TRPC6 TRPM2 TRPM4 TRPM5 TRPM7 TRPM8 TRPV1 TRPV2 TRPV3 TRPV4 TRPV5 TRPV6 TSC2 TSHR TSPO TWIST1 TXN TXN2 TYROBP U2SURP UCN UCN2 UCP1 UCP2 UNC13A USF1 UTS2 VAMP7 VCAM1 VDAC1 VEGFA VIL1 VIP VIPR1 VIPR2 VSNL1 VTI1B VTN VWF WASF1 WNT2 XDH XPR1 ZP3
Column: NIHMS1512133-supplement-3.xlsx-Suppl_Fig_S7A-Hyper-Depol-Name
Caption: (Figure 7D). All of the genes within a differentially expressed pathway are provided in **Data S2**

Genes (127): ACHE ADCYAP1 ADH4 ADM ADORA1 AGT AGTR1 AMPH ANKK1 APP AR BDNF CALCA CARTPT CAT CCK CCKAR CDNF CGA CLOCK CNR1 COMT CRH CRHR1 CTSK CXCL12 DCC DDC DGKB DNAJC14 DRD1 DRD2 DRD4 DTNBP1 EDNRB EPO ESR1 ESR2 FEZF2 FGF14 FGF2 FOSB GAL GATA3 GDNF GH1 GHRL GLP1R GNRH1 GRID2 GRIN2B GRK4 GRM7 HBEGF HCRT HSPA1A HTR1A HTR2A HTR2C HTR3A HTR4 HTR6 IL1B IL6 INS KDR LEP LEPR LMX1A LMX1B LRRK2 MANF MAOA MAOB MCHR1 MECP2 MYC NCAM1 NDRG2 NECTIN2 NEUROG2 NPFF NPY NPY2R NR4A2 NRG1 NTF3 NTN1 NTS OPRD1 OPRL1 OPRM1 OXTR PARK7 PDE4B PDYN PENK PITX3 PLAT PMCH PNOC POMC PPP1R1B PRKCD PRL QKI RELN RET RNLS SLC6A2 SLC6A3 SLC6A4 SNCA SNCB SST TAC1 TACR3 TGFB1 TGFB2 TH TLR4 TNF TRH TRPV1 VEGFA VEGFC VIP
Column: NIHMS1512133-supplement-3.xlsx-Suppl_Fig_S7B-dopamine-Name
Caption: (Figure 7D). All of the genes within a differentially expressed pathway are provided in **Data S2**

Genes (463): A2M ABCB7 ACHE ACTA1 ACTA2 ACTB ACTC1 ACTG1 ACTN1 ACTN2 ACTN3 ACVR2B ADAM33 ADCYAP1 ADCYAP1R1 ADIPOQ ADM ADORA1 ADORA2A ADRA1A ADRB2 ADRB3 AGT AGTR1 AHNAK AK1 AKT1 ALB ANGPT1 ANKRD1 ANO1 APLN AR ASPH ATP1A2 ATP2A1 ATP2A2 ATP2A3 ATP2B1 AVP BCAR1 BDKRB2 BDNF BGN BIN1 BMAL1 CACNA1C CACNA1S CALCA CALD1 CALU CAMK1 CAPN3 CASQ1 CAST CAT CAV1 CAV3 CBL CCK CD36 CD38 CD4 CD44 CDC42 CDH13 CDH15 CDH2 CDH5 CDK5 CEBPA CELF1 CFL2 CFTR CHRM1 CHRM2 CHRM3 CHRNA1 CHRNE CHUK CKM CLCN1 CLU CNR1 COL6A1 COLQ COX7A2L CRK CRLF2 CRP CRYAB CS CSRP3 CTCF CTPS1 CUL3 CXCR1 CXCR3 CXCR4 CYBB DAG1 DDAH1 DES DMD DNAJB2 DNM2 DOK7 DRD2 DTNA DUSP1 DUSP10 EDIL3 EDN1 EDN3 EDNRA EDNRB EGLN2 EIF2AK3 ELK1 EPAS1 EPO ESR1 ESRRG F2 F2R F2RL1 FAAH FES FGF2 FGFR2 FHL1 FKBP1A FKBP1B FLNC FN1 FOXO1 FRG1 FST GAL GALC GAPDH GAS7 GAST GCG GFI1 GH1 GHR GHRL GJD4 GNA11 GNAI3 GNAQ GNAS GNRH1 GOT2 GPT GRK4 HACD1 HCRT HDAC4 HDAC5 HGF HMGB1 HMGCR HMMR HMOX2 HOMER1 HRAS HRH1 HRH2 HSD11B1 HSF1 HSPA1A HSPB1 HSPB6 HTR1A HTR2A HTR2B HTR4 HTR7 IAPP IGF1 IGF1R IGFBP1 IGFBP2 IGFBP4 IKBKB IL11 IL15 IL1B IL6 IL6R ILK INS INSR IRS1 ISCU ITGB1 ITPKB JSRP1 KAT2B KCNB1 KCNE3 KCNJ2 KCNJ5 KCNK5 KCNMA1 KCNN3 KCNN4 KIF1B KIT KITLG KNG1 KRT19 LBX1 LDB3 LEP LEPR LGALS3 LIF LIPE LITAF LOX LPL LRP4 MAP2K1 MAPK1 MAPK14 MAPK3 MB MED23 MEF2A MEF2C MEGF10 MERTK MLYCD MMP1 MMP2 MMP9 MPL MPRIP MSC MSTN MSX1 MTMR14 MTOR MYBPC1 MYBPC2 MYBPC3 MYF5 MYF6 MYH11 MYH2 MYH3 MYH6 MYL11 MYL12B MYL2 MYL3 MYL9 MYLK MYO5A MYOCD MYOD1 MYOG MYOZ1 NACA NCF1 NCOA3 NCOR1 NEDD4 NFATC1 NGF NGFR NMU NOS1 NOTCH3 NPPB NPPC NPR2 NPVF NPY NPY4R NR1D1 NR2C2 NR3C1 NR3C2 NR4A1 NR5A2 NRG1 NRIP1 NRK NTF3 NTRK2 NTS OBSCN OGT OPN4 OPRD1 OPRM1 ORAI1 OXTR P2RX1 P2RX7 P2RY6 PAX7 PDE4A PDE5A PDK4 PDLIM7 PENK PER3 PGR PITX2 PKD1 PKN1 PLA2G6 PLCB3 PLCG1 PLEC PLIN2 PNN PNOC PNPLA2 POMC POSTN PPARA PPARD PPARG PPARGC1A PPP1R12A PPP1R14A PPY PRDM1 PRG4 PRIMA1 PRKCA PRKCB PRKCQ PRKD1 PRKG1 PRNP PSEN1 PTAFR PTGER1 PTGER2 PTGER3 PTGER4 PTGFR PTGS2 PTHLH PVALB PXN PYY RAPSN RBM38 RBM4 RGN RGS4 RGS5 RHOA RNF5 ROCK2 RPS6KB1 RPTOR RUNX1 RYR1 RYR3 S100A1 S1PR3 SCD SCN5A SERPINC1 SERPINF1 SGCD SH2B2 SIN3A SIRT1 SIRT3 SIRT4 SLC18A3 SLC22A5 SLC25A20 SLC2A1 SLC4A4 SLC5A7 SLC6A6 SLC7A2 SLC8A1 SMO SMTN SMYD1 SMYD2 SMYD3 SNAP25 SNTA1 SOD1 SOD2 SOX6 SP3 SPTB SST STAT6 STC1 STIM1 STK11 SUV39H1 TAC1 TAC3 TAC4 TACR1 TACR3 TAMALIN TBX6 TBXA2R TEAD1 TERT TGFB1 TGFB2 TLR4 TLR7 TMOD1 TMOD3 TNF TNNC1 TNNC2 TNNI1 TNNI2 TNNI3 TNNT1 TNNT2 TOMM40 TPM1 TPM2 TRIM54 TRIM63 TRIM72 TRPC3 TRPC6 TRPV1 TRPV2 TSPO TWF2 TXN TYRO3 UBE2H UNC45B UNC93B1 UTRN UTS2 VCAN VCL VDR VEGFA VIP VIPR1 VLDLR VPS13B WNT4 XDH YWHAG ZNRF1 ZNRF2
Column: NIHMS1512133-supplement-3.xlsx-Suppl_Fig_S7C-muscle-Name
Caption: (Figure 7D). All of the genes within a differentially expressed pathway are provided in **Data S2**

Paper: PMC6317729
